Paper: PMC8261504 (part 94 of 183)
Source: Rummagene, which extracts columns of genes from supplementary tables. Genes are given as human symbols even where the study used another organism, and not in the table's order.

Column: ADVS-8-2101458-s006.xlsx-S_Table_8_1_TCGA-Unnamed_51
Caption: Supporting Table 8.1  Click here for additional data file
Genes (2117): AAMP, ABCA1, ABCC1, ABCC3, ABCC8, ABCE1, ABCF2, ABCG1, ABHD1, ABHD2, ACAA1, ACACA, ACACB, ACHE, ACKR3, ACOT9, ACP3, ACSL1, ACTA2, ACTC1, ACTN1, ACTN2, ACTR3, ACTR8, ACVR2A, ADAM19, ADAM9, ADAMTS3, ADAMTS4, ADCY1, ADCY4, ADCY7, ADCY9, ADCYAP1R1, ADGRE1, ADGRG6, ADH1C, ADORA2A, ADPGK, ADRA2A, AFAP1L2, AGAP2, AGO2, AGPS, AGRN, AGT, AGTR1, AGTR2, AGTRAP, AGXT, AIF1, AIMP2, AJAP1, AKAP13, AKAP8L, AKAP9, AKNA, AKR1A1, AKR1C1, AKT1, AKT3, ALCAM, ALDH18A1, ALDH1A1, ALDH1A2, ALDH1A3, ALDH1B1, ALDH1L1, ALDH2, ALDH4A1, ALDH5A1, ALDH7A1, ALG11, ALOX12B, AMPD2, AMPH, AMZ2, ANG, ANGPT1, ANKRD54, ANLN, ANO1, ANP32E, ANXA11, ANXA13, ANXA2, ANXA5, AOAH, AP3M2, APBB2, APC, APIP, APLP2, APMAP, APOA1, APOL3, APP, AQR, AR, ARAP1, ARCN1, ARF1, ARF6, ARHGAP1, ARHGAP12, ARHGAP19, ARHGAP24, ARHGAP4, ARHGEF11, ARHGEF7, ARID1A, ARID5B, ARK2N, ARL16, ARL3, ARL4C, ARL6IP1, ARMCX1, ARNT, ARPC1B, ARPC2, ARRB1, ARRDC3, ARSG, ART3, ASAH1, ASPH, ASPN, ASXL1, ATAD2, ATF3, ATF5, ATF6B, ATP10B, ATP13A2, ATP1A1, ATP1A3, ATP1B3, ATP1B4, ATP2A1, ATP2A3, ATP5F1A, ATP5MC3, ATP5PF, ATP6V0C, ATP6V0D2, ATP6V1A, ATP6V1G1, ATP8A2, ATXN1L, ATXN3, AUTS2, B2M, B3GALNT1, B3GNT8, B4GALNT1, B4GALT1, BAALC, BAG2, BAG5, BAMBI, BARX1, BASP1, BAX, BBS9, BCAP29, BCAR1, BCAS2, BCAT1, BCL10, BCL2L11, BCL3, BCL6, BCL6B, BCO1, BDKRB2, BEND4, BET1, BEX1, BEX3, BHLHE40, BICDL1, BIN2, BIRC2, BIRC3, BIRC5, BLK, BLM, BLMH, BLNK, BLOC1S4, BLTP2, BMAL2, BMI1, BMP4, BMP6, BNC2, BOD1L1, BORCS8, BPTF, BRCA2, BRD3, BRK1, BTF3, BTG1, BTN2A2, BYSL, C10orf90, C19orf33, C1QC, C1R, C1orf56, C3, C3AR1, C4A, C4BPA, C5orf34, C9, CABIN1, CACNA1C, CACNA1I, CACNA2D2, CACYBP, CADM1, CALHM2, CALN1, CALR, CAMK2A, CAMK2B, CAMKK1, CAMSAP1, CAPN2, CAPN3, CARD18, CARTPT, CASP12, CASP2, CASP4, CASP7, CASP8, CASP9, CATSPER2, CAV1, CAVIN2, CBL, CBR3, CBX5, CCDC136, CCDC146, CCDC190, CCDC39, CCK, CCL13, CCL15, CCL17, CCL19, CCL2, CCL23, CCL3, CCL4, CCL5, CCL7, CCN1, CCN2, CCNB2, CCND1, CCND2, CCNF, CCNG1, CCNJL, CCNK, CCNT2, CCR5, CCT3, CD14, CD151, CD200, CD22, CD24, CD247, CD28, CD2BP2, CD34, CD36, CD37, CD3E, CD40, CD47, CD53, CD55, CD80, CD81, CD9, CD93, CDA, CDC123, CDC14A, CDC25B, CDC27, CDC34, CDC40, CDC42BPA, CDC42EP3, CDC6, CDC7, CDCA5, CDCA7L, CDH1, CDIP1, CDK1, CDK10, CDK17, CDKL5, CDKN1A, CDKN1C, CDKN2A, CDKN2C, CDKN3, CDO1, CDR2, CDS1, CEACAM6, CEBPB, CEBPD, CELSR2, CEMIP, CENPA, CENPB, CENPH, CENPK, CEP57L1, CEP72, CES3, CFAP206, CFH, CFL1, CFL2, CFLAR, CGRRF1, CHAF1B, CHD4, CHD8, CHEK1, CHKA, CHP2, CHPF2, CHRD, CHRNA1, CIBAR2, CIITA, CITED2, CKAP2, CKAP5, CKMT1B, CKS1B, CLCA2, CLCN3, CLCN5, CLDN1, CLDN15, CLDN22, CLDN7, CLEC14A, CLEC2B, CLEC2D, CLEC6A, CLSTN2, CMBL, CMC4, CNMD, CNN3, CNRIP1, CNTRL, COA8, COL11A1, COL18A1, COL24A1, COL2A1, COL3A1, COL4A5, COL5A2, COL6A2, COL6A3, COL9A2, COL9A3, COLEC11, COPZ2, COQ8A, COX5B, COX6C, COX7A2L, COX7B, COXFA4, COXFA4L3, CP, CPA1, CPA6, CPEB1, CPEB2, CPNE3, CPNE6, CPPED1, CPS1, CPT2, CR1, CRABP1, CREB1, CREBBP, CRHBP, CRIP2, CRTAM, CRTC1, CRYAA, CRYAB, CRYL1, CSF1, CSF3, CSGALNACT1, CSGALNACT2, CSNK1D, CSRP2, CST3, CST6, CTCF, CTDNEP1, CTDSPL, CTH, CTIF, CTNNB1, CTNND1, CTPS2, CTRB1, CTRC, CTSB, CTSE, CTSK, CTSL, CTSS, CTSZ, CUL4B, CWC22, CWF19L1, CXCL1, CXCL10, CXCL11, CXCL12, CXCR4, CYB5A, CYBB, CYP19A1, CYP1B1, CYP2B6, CYP2C18, CYP2R1, CYP4A11, CYP4F8, CYP51A1, CYRIB, CYTH1, CYTL1, DAB2IP, DAPK3, DAXX, DBF4, DBF4B, DBI, DBN1, DBNDD2, DCLRE1A, DCN, DCP1A, DCT, DCTN1, DDB1, DDB2, DDHD1, DDX20, DDX39A, DDX3Y, DDX54, DEDD2, DEFA3, DEFA4, DEFA5, DEFB106B, DEFB131A, DENND1B, DERA, DERL1, DESI1, DFFB, DGAT1, DGKA, DGKK, DGKZ, DGUOK, DHFR, DHPS, DHRS2, DHRS3, DHX33, DIAPH3, DIO1, DIPK1A, DKK2, DLG3, DLGAP5, DLX2, DMD, DMGDH, DMRT2, DMTF1, DMXL2, DNAI3, DNAJB1, DNAJB4, DNAJB6, DNAJC8, DNM1, DNMT1, DNTTIP2, DOCK4, DOCK9, DOK7, DPF1, DPP7, DPYD, DPYSL4, DRAM1, DRD1, DRD4, DSP, DTD1, DTD2, DTYMK, DUSP1, DUSP4, DUSP6, DVL1, DVL2, DYNC1I1, DYRK1A, DZANK1, E2F1, E2F2, E2F8, EARS2, EBNA1BP2, ECH1, EDC3, EDN2, EDNRA, EEF1A2, EEF1G, EEF2, EFCAB14, EFHD1, EFNA1, EFNA3, EFNB2, EFNB3, EGF, EGFL6, EGFR, EGR1, EGR4, EHMT2, EIF1, EIF2AK2, EIF2B1, EIF2B5, EIF2S1, EIF3F, EIF4EBP2, ELAVL1, ELL2, ELN, ELOC, ELOVL6, EMC9, EML2, EMP1, EMP3, EMX2, ENAH, ENG, ENOSF1, ENPP1, ENPP2, ENTPD4, ENY2, EPB41, EPB41L1, EPCAM, EPHA2, EPHA4, EPHA7, EPHB2, EPOR, ERBB2, ERBB3, ERCC1, ERG, ERICH1, ERO1A, ESR1, ETFA, ETNPPL, ETV3, ETV6, EXOSC4, EXOSC7, EXOSC9, EXTL2, EYA1, EYA3, EZH2, EZR, F10, F13A1, F2, F2RL1, F2RL2, F3, F5, FABP1, FABP4, FABP5, FADS1, FAIM2, FAM110A, FAM193A, FAM234A, FAM3C, FAM78A, FANCG, FANCI, FARP1, FAS, FASN, FAT1, FBLN2, FBN1, FBP1, FBRS, FBXO9, FCGR1A, FCGRT, FCMR, FDFT1, FGA, FGD3, FGD4, FGF10, FGF19, FGFBP3, FGFR2, FGFR4, FGL2, FHIT, FHL2, FKBP1A, FKBP4, FKBP5, FLNA, FLNB, FLT1, FLT3LG, FMO1, FMO2, FMO3, FMO5, FNBP4, FOLR1, FOS, FOSL1, FOXF2, FOXH1, FOXJ1, FOXM1, FOXN2, FOXO1, FOXO3, FOXO4, FRK, FRY, FRYL, FTSJ1, FTSJ3, FUBP1, FUS, FUT9, FXN, FYB2, FZD4, FZD5, FZD6, FZD7, G3BP2, GAB1, GABARAPL2, GABRP, GAD2, GADD45G, GALK2, GAR1, GAS2L1, GATA3, GATA4, GBA1, GBE1, GBF1, GBP1, GBP2, GCG, GCH1, GCNT1, GDF15, GDNF, GDPD2, GEM, GEMIN7, GFAP, GFPT1, GFRA1, GGH, GGTA1, GINS1, GLB1, GLDC, GLI2, GLO1, GLRX, GLUL, GM2A, GMDS, GMPS, GNA11, GNAI2, GNAO1, GNAS, GNB1, GNB5, GNG10, GNG12, GNG2, GNG3, GNGT1, GNS, GOLGA1, GOLGA8A, GPC3, GPC6, GPN2, GPR137B, GPR146, GPR15LG, GPR171, GPR65, GPRC5A, GPRC5B, GPRIN2, GPSM3, GPT2, GPX1, GPX2, GRAMD1C, GRB10, GRB14, GRB2, GREB1, GRIA2, GRIN1, GRINA, GRIP1, GRM7, GRN, GRSF1, GSAP, GSE1, GSK3B, GSPT2, GSTA4, GSTM2, GTF2A2, GTF2H1, GTF2H3, GTF3C2, GTSE1, GTSF1, GULP1, GYS1, H1-1, H1-2, H2AC16, H2AC4, H2AX, H2AZ1, H2BC17, H3-3B, H3C10, H4C1, H6PD, HAAO, HAL, HAND1, HAT1, HAUS1, HBA2, HCFC1, HDAC11, HDC, HDDC3, HDLBP, HECTD2, HELLS, HEPH, HERC5, HES1, HEXA, HEXB, HEY1, HLA-C, HLA-DMA, HLA-DOB, HLA-DQA1, HLA-DQA2, HLA-DQB1, HLA-DRB1, HLA-DRB3, HLA-DRB4, HLA-E, HMGA2, HMGCS2, HMGN1, HMGXB4, HMMR, HNRNPA1, HNRNPDL, HNRNPK, HNRNPU, HOMER1, HOMER2, HOMER3, HOXA3, HOXA4, HOXB3, HOXB9, HOXD1, HOXD9, HRH1, HRH3, HS3ST5, HSD17B11, HSD17B2, HSD3B7, HSDL2, HSF5, HSP90AB1, HSP90B1, HSPA13, HSPA1L, HSPA4L, HSPB1, HSPE1, HTRA1, HUWE1, IAPP, IARS2, IBSP, ICAM1, ICAM2, ICE1, ID2, ID3, IDH2, IDH3B, IDS, IER2, IER3, IER5, IFIH1, IFIT1, IFIT3, IFNA14, IFNA21, IFNAR1, IFT70A, IGF1, IGF1R, IGF2R, IGFBP2, IKBKG, IL10, IL11, IL12RB2, IL13RA1, IL15, IL15RA, IL16, IL1R1, IL20RB, IL32, IL3RA, IL4R, IL6, IL6ST, ILF2, IMP4, IMPA2, IMPDH1, IMPDH2, INPP1, INPP5J, INPP5K, INSR, IPO5, IQCC, IQGAP1, IRAK1, IRAK4, IRF1, IRF2, IRF6, IRF7, IRF8, IRS2, ISG15, ITGA3, ITGA9, ITGAM, ITGAV, ITGAX, ITGB2, ITGB3, ITGB3BP, ITGB4, ITIH5, ITLN1, ITPKA, ITPKB, ITPR1, ITPR3, IZUMO4, JAG1, JAG2, JAK1, JAK2, JAK3, JAML, JARID2, JCAD, JMJD1C, JUN, JUNB, KANK1, KANSL1, KCNAB1, KCNB1, KCNH7, KCNJ8, KCNK3, KCNK5, KCNMA1, KCNN3, KCNQ1, KCTD2, KDM4B, KDM5B, KHDC1L, KHK, KHSRP, KIAA1549L, KIF14, KIF18B, KIF1B, KIF20A, KIF2C, KIF3B, KIF5A, KIF5B, KIR2DS2, KIT, KL, KLF6, KLF9, KLHDC1, KLHL2, KLHL24, KLHL25, KLHL6, KLHL9, KLK11, KLK3, KLK6, KLK7, KLRC2, KMT2C, KMT5A, KPNA1, KPNA2, KPNB1, KRT13, KRT17, KRT18, KRT19, KRT6A, KRTAP13-1, KRTAP5-8, KYNU, L1CAM, LACC1, LAMA3, LAMA4, LAMP3, LAMP5, LAMTOR2, LANCL1, LAPTM4A, LARGE2, LARP4, LARP6, LAT2, LATS1, LCE3E, LCLAT1, LCMT1, LCN2, LCOR, LCP1, LCP2, LCTL, LDHA, LDLR, LGALS3, LGALS3BP, LGALS9, LGALSL, LGMN, LHFPL2, LIG1, LILRA4, LILRA5, LILRB4, LIMA1, LIMD2, LIMS1, LIPC, LITAF, LIX1, LMO2, LMO4, LOXL1, LOXL2, LPIN2, LPP, LRP10, LRP4, LRP5, LRRC26, LRRTM1, LSG1, LSM4, LST1, LTAP1, LUM, LUZP4, LXN, LY6E, LYL1, LYN, LZTFL1, MACROH2A1, MAD2L1, MAF, MAGEA3, MAGEA4, MAGEA6, MAL, MAML2, MAN1A1, MAN2A1, MANF, MAP2, MAP2K2, MAP2K3, MAP2K4, MAP2K6, MAP2K7, MAP3K20, MAP3K8, MAP3K9, MAP9, MAPK1, MAPK11, MAPK14, MAPK3, MAPK8, MAPKAP1, MARCKS, MARCKSL1, MAT1A, MATN4, MATR3, MB21D2, MBD2, MBOAT1, MCM3, MCM4, MCM7, MCTP1, MDM2, MECOM, MED12, MED17, MED28, MED4, MEGF6, MELK, MESD, MEST, METAP2, METTL17, MFAP1, MFAP4, MFAP5, MFNG, MGAT2, MGAT4A, MGP, MGST2, MICAL1, MIOS, MIS18BP1, MKI67, MKRN3, MLC1, MLH1, MLST8, MMD, MMP1, MMP10, MMP13, MMP14, MMP3, MMP9, MND1, MNDA, MOAP1, MOB1A, MOB1B, MOGS, MON1B, MOSPD1, MPZL2, MRE11, MRPL13, MRPL2, MRPL36, MRPL9, MRPS18B, MSH6, MSX2, MT-ATP6, MT1F, MT1X, MTARC1, MTCL1, MTF1, MTG2, MTHFD2, MTM1, MTMR6, MTUS1, MTX1, MUC13, MUC4, MX2, MXD1, MXD3, MYB, MYBL2, MYBPH, MYC, MYD88, MYEF2, MYH11, MYH6, MYL2, MYNN, MYO5B, MYOT, MYRF, MZT2A, N4BP2, NAA38, NAB1, NANOG, NARS1, NARS2, NASP, NCDN, NCK1, NDRG2, NDUFA3, NDUFA7, NDUFA8, NDUFAB1, NDUFB10, NDUFB2, NEFL, NEFM, NEK2, NELL1, NET1, NEU1, NEUROD1, NEUROG2, NF1, NFATC1, NFATC3, NFIB, NFKB1, NFKBIA, NFKBID, NFKBIE, NFKBIL1, NFYA, NFYC, NGFR, NID1, NINJ1, NIPAL3, NKAIN1, NKX3-1, NKX6-2, NLRX1, NMD3, NMS, NOG, NONO, NOP2, NOP56, NOSIP, NOTCH1, NOTCH2, NOVA2, NPRL2, NPRL3, NPTN, NPTX1, NQO1, NQO2, NR1D2, NR2E1, NR2F1, NR2F2, NR3C1, NR4A1, NR4A2, NRAS, NREP, NRG2, NRGN, NSD1, NSD3, NSL1, NSMAF, NSUN6, NT5E, NTM, NTN4, NTRK3, NUCB1, NUCB2, NUDT11, NUDT12, NUF2, NUP133, NUP205, NUP43, NUP54, NUP58, NUP88, NUPR1, NUSAP1, NXPE3, OAS2, OAS3, OAT, OBSCN, OCA2, ODC1, OGN, OIP5, OLFM4, OMG, OPA1, OPCML, OPRM1, OPTN, OR2T34, OR5J2, OR5K4, ORM1, ORM2, OS9, OSBPL11, OSGEPL1, OSMR, OTOP1, OTUD3, OVOL1, P2RX1, P2RX5, P2RX7, P4HA2, PABPN1, PACRGL, PAFAH1B3, PAH, PAIP1, PAK1, PAK2, PAM, PAPLN, PAPOLA, PAPPA, PAQR3, PAQR5, PARD6B, PAX8, PBK, PBX3, PBXIP1, PCDH1, PCDH8, PCDHA4, PCLAF, PCNA, PCNP, PCNT, PCOLCE2, PCSK7, PCSK9, PDAP1, PDCD5, PDE1B, PDE6A, PDE6C, PDE7A, PDGFB, PDGFRA, PDLIM1, PDPK1, PDRG1, PDZRN4, PEMT, PENK, PEX1, PEX11B, PEX5, PFKFB3, PFKFB4, PFKP, PFN2, PGAM2, PGAP1, PGM2, PGM5, PGR, PHACTR4, PHF11, PHKA1, PHKA2, PHLDA1, PI3, PIAS4, PIK3C2B, PIK3CA, PIK3CD, PIK3CG, PIK3R1, PIK3R3, PIK3R4, PIK3R5, PIM1, PIN1, PIP, PIP4K2A, PIP4K2B, PIP4P1, PIPOX, PITPNB, PKDCC, PKIA, PKLR, PKM, PKMYT1, PKP2, PKP3, PLA2G12A, PLA2G2F, PLAC8, PLAGL1, PLAGL2, PLAUR, PLB1, PLCB1, PLCB4, PLCD1, PLD4, PLG, PLIN2, PLK1, PLK2, PLK4, PLOD2, PLPP3, PMAIP1, PMEL, PMPCA, PNO1, PNPT1, PNRC1, POGLUT1, POLA1, POLA2, POLD3, POLD4, POLE, POLE2, POLR1C, POLR1D, POLR2A, POLR2J, POLR2L, POLR3K, PON2, POR, POT1, PP2D1, PPARD, PPARGC1A, PPARGC1B, PPAT, PPCS, PPFIA4, PPFIBP2, PPM1B, PPM1D, PPM1E, PPP1R12A, PPP1R12C, PPP1R14C, PPP1R18, PPP1R1A, PPP2CA, PPP2CB, PPP2R1A, PPP2R1B, PPP2R5A, PPP3CB, PPP4R3B, PPP6R1, PPP6R2, PRB4, PRC1, PRCP, PRDM7, PRDX1, PRKACA, PRKACG, PRKAR1A, PRKAR1B, PRKAR2A, PRKAR2B, PRKCD, PRKCE, PRKCG, PRKCSH, PRKCZ, PRL, PRNP, PROCR, PROM1, PRPF38B, PRR19, PRSS1, PRUNE1, PRXL2A, PSAP, PSCA, PSEN2, PSENEN, PSG9, PSMA1, PSMA3, PSMA4, PSMA7, PSMB10, PSMB3, PSMB4, PSMB6, PSMC1, PSMC4, PSMC5, PSMD1, PSMD10, PSMD11, PSMD2, PSMD3, PSMD4, PSMD5, PSMD7, PSMD8, PSMD9, PSME2, PSME3, PSME3IP1, PSMG1, PSRC1, PSTK, PSTPIP2, PTDSS1, PTEN, PTGER3, PTGES, PTGS2, PTHLH, PTK2, PTN, PTP4A1, PTPN1, PTPN2, PTPN6, PTPRC, PTPRD, PTPRE, PTPRM, PTPRO, PTPRZ1, PTTG1, PTX3, PUS1, PXDN, PXMP2, QSOX1, QTRT1, RAB18, RAB1A, RAB27A, RAB2A, RAB4A, RAB5A, RABGAP1L, RABGEF1, RAC1, RAC3, RACGAP1, RAD51B, RAI14, RANBP10, RAP1GAP2, RAP2A, RAPGEF2, RAPGEF3, RAPH1, RARA, RARRES1, RASA2, RASAL3, RASGRF2, RASGRP1, RASGRP2, RASL10A, RASL11B, RASSF4, RASSF5, RBBP4, RBL2, RBM12, RBM39, RBMS1, RBP1, RBP4, RCAN1, RCL1, REC114, RECQL4, REL, RELA, RELB, RET, RETREG3, REV1, RFC3, RFC4, RFK, RFNG, RFWD3, RGCC, RGS10, RGS13, RGS16, RGS2, RGS4, RGS5, RHAG, RHOH, RHOQ, RHOU, RIMS1, RINL, RIPK2, RLF, RMI1, RNASE1, RNASEH2B, RNASET2, RND3, RNF128, RNF141, RNF149, RNF150, RNF19A, RNF43, ROBO1, RORA, RP2, RPA1, RPA3, RPL10A, RPL13, RPL14, RPL19, RPL22, RPL27, RPL35, RPL36AL, RPL39L, RPL4, RPL41, RPL6, RPL9, RPS14, RPS19, RPS20, RPS29, RPS6KA1, RPS6KA2, RPS6KA4, RPS6KB1, RPS6KB2, RPS6KC1, RRM1, RRP1B, RRS1, RSKR, RSPO1, RTCA, RTN1, RUNX1, RUNX2, RUNX3, RUVBL2, S100A14, S100A2, S100A4, S100A8, S100A9, S100PBP, SACK1D, SAFB, SANBR, SAP30L, SATB1, SCAMP2, SCARA3, SCARB1, SCN9A, SCRG1, SCRN1, SDC1, SDC4, SDCBP, SDHAF3, SDHD, SEC22B, SEC31A, SEC63, SELENOH, SELENOM, SELENOW, SELP, SEMA3B, SEMA4G, SEMA6A, SEPHS1, SERBP1, SERF2, SERPINB13, SERPINB2, SERPINB6, SERPINE1, SERPINE2, SERPINF2, SERPING1, SERTAD1, SESTD1, SF3A3, SF3B1, SFRP1, SFRP5, SGCG, SGK3, SGO1, SH2D1A, SH2D4A, SH3BP2, SH3BP5, SH3GL1, SH3GL2, SHB, SHC1, SHOX2, SIGIRR, SIGMAR1, SIKE1, SIN3A, SINHCAF, SIPA1, SIPA1L2, SKIC3, SLBP, SLC12A8, SLC12A9, SLC16A1, SLC16A3, SLC16A4, SLC19A1, SLC1A5, SLC1A6, SLC20A2, SLC24A1, SLC25A18, SLC25A24, SLC25A26, SLC25A29, SLC25A36, SLC25A6, SLC26A7, SLC27A6, SLC29A2, SLC2A12, SLC2A2, SLC2A3, SLC2A4, SLC2A9, SLC35A1, SLC35B1, SLC38A2, SLC39A14, SLC39A4, SLC39A8, SLC46A1, SLC67A1, SLC6A20, SLC6A6, SLC7A11, SLC7A14, SLC7A5, SLC8A1, SLCO3A1, SLFN12L, SLIRP, SLIT2, SLIT3, SLPI, SMAD4, SMARCA1, SMARCA2, SMARCA4, SMARCC2, SMARCE1, SMC2, SMC5, SMG1, SMG6, SMOC2, SMPD1, SMPD3, SMURF1, SNAP25, SNCA, SNN, SNORC, SNRNP40, SNRPB, SNRPD1, SNRPE, SNTB2, SNW1, SNX10, SNX2, SNX9, SOCS1, SOCS3, SOCS5, SOD1, SOD2, SORD, SORL1, SOS1, SOX17, SPAG5, SPARC, SPC24, SPC25, SPDEF, SPEF1, SPG21, SPIB, SPIN3, SPINT1, SPIRE1, SPMAP2, SPN, SPOCK1, SPOCK3, SPON2, SPR, SPRY2, SPTLC1, SQOR, SRC, SRCIN1, SRD5A1, SRD5A3, SREBF1, SREBF2, SRGAP2C, SRM, SRP68, SRPRA, SRSF3, SRSF7, SSBP1, SST, ST14, ST3GAL5, ST6GAL1, ST7, ST8SIA2, ST8SIA3, STAB1, STAC, STARD10, STARD9, STAT1, STAT3, STAT4, STAT5A, STAT5B, STC1, STEAP1, STK11, STK3, STK32C, STMN4, STOM, STX2, STX8, STXBP1, STXBP5, SUGP2, SULT1A3, SUN1, SUZ12, SV2C, SYBU, SYK, SYNE3, SYT2, SZRD1, SZT2, TAAR8, TACC1, TACSTD2, TAF10, TAF12, TAGAP, TAL1, TAL2, TANK, TAS2R14, TBC1D8, TBCC, TBL1X, TCF20, TCF3, TCF4, TCF7L2, TCIRG1, TCL1A, TCN1, TDP1, TEAD2, TEKTIP1, TENT5B, TERF2, TERT, TEX11, TFCP2, TFDP2, TFEB, TFF1, TFPI, TFPI2, TGFA, TGFB1I1, TGFB2, TGFBI, TGFBR1, TGFBR2, TGFBR3, TGS1, THBD, THBS2, THBS4, THSD4, TIE1, TIFAB, TIMM23, TIMM23B, TIMP1, TIPARP, TK1, TKT, TLK1, TLR9, TM7SF3, TM9SF3, TMED10, TMEFF1, TMEM138, TMEM178A, TMEM219, TMEM37, TMIGD1, TMOD1, TMPO, TMSB10, TMX1, TNF, TNFRSF10D, TNFRSF11B, TNFRSF12A, TNFRSF1A, TNFRSF21, TNFRSF25, TNFSF4, TNIK, TNMD, TNRC6A, TOB1, TOMM20, TOP1, TOP1MT, TOP2A, TOP6BL, TOPORS, TOX3, TP53, TP53RK, TP63, TPBG, TPD52L2, TPM1, TPM4, TPP1, TPT1, TRAF3IP3, TRAFD1, TRAK1, TRAPPC12, TRAPPC2L, TRIM15, TRIM26, TRIM32, TRIM33, TRIM8, TRIOBP, TRIP13, TRIP6, TRMT61B, TSC22D1, TSC22D3, TSLIG3A, TSPAN1, TSPAN17, TSR2, TTC5, TTF2, TTK, TTR, TUBA1A, TUBA1B, TUBA1C, TUBA3C, TUBB, TUBB2A, TUBB3, TUBGCP4, TUFM, TUG1, TXN, TXNIP, TXNRD2, TYRP1, TYW3, U2AF1, U2SURP, UAP1, UBA52, UBA6, UBASH3B, UBB, UBE2L3, UBE2Q2, UBE2QL1, UBE2T, UBQLN1, UBR5, UCHL3, UGCG, UGGT2, UGT1A5, UGT1A6, UGT1A7, UGT2A3, UHRF1, UHRF2, UMPS, UNC5C, UNC5CL, UNC5D, UPF3B, UQCRHL, USP1, USP12, USP31, VASH2, VAV2, VCAM1, VCAN, VCL, VDR, VEGFA, VEGFC, VIM, VNN2, VPREB1, VPREB3, VRK1, VWA1, VWA5A, WARS1, WBP4, WDR73, WNT3, WNT5A, WSCD1, WWC1, XAF1, XDH, XPA, XRCC5, XRCC6, YBX1, YBX3, YEATS2, YES1, YPEL5, YWHAB, YWHAG, YWHAZ, YY1, ZAP70, ZBED5, ZBTB17, ZBTB18, ZBTB40, ZBTB43, ZBTB8B, ZC3H12A, ZDHHC22, ZFAT, ZFP36, ZFP90, ZFR, ZIC1, ZMYND8, ZNF182, ZNF202, ZNF268, ZNF410, ZNF480, ZNF503, ZNF532, ZNF652, ZNF678, ZNF688, ZNF79, ZNHIT3, ZSCAN32, ZWINT
